Source: Rummagene, which extracts columns of genes from supplementary tables. Genes are given as human symbols even where the study used another organism, and not in the table's order.

Genes (9): ACAN, BGN, DCN, LOX, LUM, POSTN, SPARC, TNC, VCAN
Column: ADVS-12-e06440.nxml-Table_2-ECM_component

Paper: PMC12463082
